Paper: PMC9788137
Gene lists read by software from the paper's tables and supplementary files (Rummagene). Names were converted to human gene symbols, whatever the organism studied; row order is not kept.

Column: ijms-23-15908.nxml--FACTOR
Caption: of OA chondrocytes, synoviocytes, and different immune cells, including macrophages and T cells [26] (**Table 4**)  OA-related factors targeted by EV-miRNAsCYTOKINESTNFIL1BIL1ACSF1CXCL12CCL5IL11GROWTH FACTORSTGFB1IGF1FGF2BMP2VEGFAHGFANGPT2CTGFKITLGTGFB2IGF2BDNFPROTEASESADAM12ADAM17ADAMTS9MMP1MMP2MMP9MMP14PLAUPLATAPCTIMP2TIMP3
Genes (49): BMP4, BMP7, CCL21, CCL26, CCL5, CDH1, CSF1R, CTSS, CXCL16, FGF4, FGF7, FLT1, ICAM1, ICAM2, IFNL1, IGFBP2, IGFBP3, IGFBP4, IL13RA1, IL13RA2, IL21R, IL23A, IL2RB, IL31, IL6R, IL6ST, IL9, KDR, LGALS7, MICB, PDGFA, PDGFB, PF4, PLG, SELL, SERPINE1, SIGLEC5, SPP1, TGFA, TGFB1, TIMP1, TIMP2, TNFRSF10D, TNFRSF17, TNFRSF18, TNFRSF1A, TNFRSF1B, TREM1, VCAM1

Column: ijms-23-15908.nxml--Unnamed_1
Genes (12): BMP4, IFNL1, IGFBP3, IGFBP4, IGFBP6, INHBA, PF4, SERPINE1, TGFB1, TIMP1, TIMP2, VEGFA

Column: ijms-23-15908.nxml--Unnamed_0
Genes (31): ADAM12, ADAM17, ADAMTS9, ANGPT2, APC, BDNF, BMP2, CCL5, CCN2, CSF1, CXCL12, FGF2, HGF, IGF1, IGF2, IL11, IL1A, IL1B, KITLG, MMP1, MMP14, MMP2, MMP9, PLAT, PLAU, TGFB1, TGFB2, TIMP2, TIMP3, TNF, VEGFA
